Paper: PMC3265643
Gene lists read by software from the paper's tables and supplementary files (Rummagene). Names were converted to human gene symbols, whatever the organism studied; row order is not kept.

Column: v1.xml-Table_3-Unnamed_0
Genes (9): MMP9 TIMP1 MMP2 TIMP4 MMP3 MMP12 MMP8 MMP7 TIMP3
